Source: Rummagene, which extracts columns of genes from supplementary tables. Genes are given as human symbols even where the study used another organism, and not in the table's order.

Genes (120): MET TYK2 COL9A3 SHISAL1 TMEM168 TOX3 C8orf58 YWHAZ CYYR1 FZD6 PPIL1 MIER3 SIGMAR1 KCTD2 TM4SF1 RUVBL2 JAK2 YTHDF1 C1GALT1 BCL3 ELK3 GDA FAM167A SLC40A1 FSCN1 LRP8 MAPT HBP1 SOCS3 MLLT10 TIMM9 SNPH GPT2 SLC25A44 CORO2A TRABD ABCB6 SIRAL1 CYP1B1 AKT3 RUNX3 NEFM OGT TXNRD1 IPO4 GPR153 PRRG1 CHIC1 STAC TSPAN5 CSRP2 IGF1R ANXA2 OSBPL3 MAX PUM2 LNPEP TSC22D2 ERO1A GPRC5A KPNA6 GRAMD2B RUNX1T1 TRAM1 SLC4A4 PAPOLG NKIRAS2 DUS1L SMARCE1 ADGRL1 NIPSNAP1 LEPR PPARG MARK1 CHSY3 EIF4E CBFA2T2 NME4 TRIAP1 PRR7 DENND11 LRRC8D SLC11A2 TRIM41 EIF2S1 PER3 CEP76 NCK1 BAMBI OXR1 CHMP7 SLC16A2 EDC3 CRISPLD1 ATG2A VAT1 NCOA2 DNAJC8 STK39 CISD3 SOX9 CILK1 FAR1 CCR7 CDC42EP2 IGF2BP3 EIF3J MADD TMOD3 IPO7 OSBPL6 MDFIC TJP1 SH3RF3 CYFIP2 AHCYL1 CFAP45 NEFH PTPRD IMPA2
Column: pone.0143377.s005.xls-edge_list-node2
Caption: 210 miRNAs, 2 TFs and 118 genes were included in the miRNA-DEG regulatory network (**S5 Table**)  All the nodes and edges in the microRNA regulatory network.(XLS)  Click here for additional data file

Genes (138): CLEC7A CYP1A1 GSTM4 VSNL1 ACE TMEM119 UROS MAP3K6 LRP8 IGF1R MIER3 CD1A IMPDH2 ITGB7 WFDC1 MDC1 PPIL1 STK39 FZD6 DDAH2 SLC4A4 LAT CORO2A CCL5 RPTN ARHGAP45 YWHAZ EIF3K FCER1A PTGES TNFRSF11A MCEE ABCB1 SLC47A2 AKR1C4 CPSF3 S100A12 PINX1 MGP GRAMD2B GDA TMOD3 DGAT2 GPR68 MET CA4 USF1 ERO1A MYO1G BMP7 CCT5 ELAC2 PAPOLG CCL18 NME4 AHCYL1 TRMT6 GNE MARK1 MADD NEFH EDC3 NIT2 CD163 RUNX3 POLR2H MLLT10 CD48 SNPH PUM2 LY6G6C KAT6B CYFIP2 PPARG TOX3 LEPR AKR1C2 SKIC2 LYVE1 PCSK5 SOX9 NOP2 ABLIM1 CD247 CYTL1 RUNX1T1 CD2BP2 MRPS33 EIF4E ATOX1 PNLIPRP3 DNTTIP2 KIAA1958 HARS1 CD207 BLNK DDX23 SARNP GPX2 GGH GSTM3 TIMM9 CCR2 COL18A1 ALDH3A1 NPRL3 ITGAL NCF4 IGF2BP3 GSTA3 BARD1 CYSLTR1 NTRK3 CBFA2T2 RABEPK MRC1 SOCS3 POP7 MAPT CYP1B1 COL9A3 BCL3 PTS NEFM ANXA2 STAC PIR PFDN1 IPO4 S100A7 AHRR PTGDR2 CARD9 AKR1C3 BAMBI CHCHD4 MSRB1 NCK1
Column: pone.0143377.s003.xls-node_list-Gene
Caption: shown in Fig 3. The PPI network consisted of 139 nodes and 183 edges (**S3 Table**)  All the nodes and edges in the protein-protein interaction (PPI) network.(XLS)  Click here for additional data file

Genes (89): PTGES SKIC2 CCT5 SARNP CYFIP2 CD247 POLR2H SLC4A4 MADD ARHGAP45 AKR1C2 LAT GPR68 PTGDR2 MRC1 ANXA2 ATOX1 CORO2A BMP7 CCR2 NPRL3 DNTTIP2 RABEPK IPO4 KIAA1958 SLC47A2 CCL5 ABLIM1 TNFRSF11A CD163 PAPOLG PIR IMPDH2 HARS1 DDX23 GNE LY6G6C PPIL1 COL18A1 ITGAL USF1 NCF4 ACE RUNX1T1 BARD1 CD207 BAMBI LYVE1 MDC1 MIER3 AHCYL1 FCER1A TIMM9 CARD9 MET PNLIPRP3 CD48 NCK1 NTRK3 AKR1C3 SOCS3 AKR1C4 MLLT10 ALDH3A1 NOP2 CD2BP2 TMEM119 ELAC2 LEPR GRAMD2B KAT6B CYP1B1 AHRR MAPT ERO1A NEFH PCSK5 GSTM3 MARK1 YWHAZ RUNX3 UROS GSTM4 S100A12 PTS GPX2 CYP1A1 PPARG EIF4E
Column: pone.0143377.s003.xls-edge_list-node1

Genes (87): WFDC1 IMPDH2 YWHAZ GDA CYP1A1 TRMT6 TOX3 SOCS3 S100A7 POLR2H CD2BP2 CHCHD4 CYFIP2 AHCYL1 IGF2BP3 NEFM RUNX3 ABCB1 GSTM4 SOX9 GSTM3 PPARG MYO1G MSRB1 PINX1 CA4 BLNK NIT2 NOP2 MRC1 NME4 FZD6 POP7 CCR2 BCL3 EIF3K MCEE FCER1A CORO2A IPO4 IGF1R MLLT10 MAPT STK39 ELAC2 ARHGAP45 GSTA3 MRPS33 LYVE1 CPSF3 CD1A CCL5 CCT5 MET LRP8 CYP1B1 CD247 CCL18 PUM2 SNPH ITGB7 ALDH3A1 NCK1 NEFH RPTN SKIC2 AHRR STAC CBFA2T2 TMOD3 PFDN1 ABLIM1 CLEC7A KAT6B GGH BARD1 COL9A3 CYSLTR1 DDAH2 RUNX1T1 MAP3K6 DGAT2 VSNL1 CYTL1 EDC3 BAMBI MGP
Column: pone.0143377.s003.xls-edge_list-node2

Genes (381): GPT2 SNPH GADD45B KPNA6 CCL26 DALRD3 ADAMTS15 SLC67A2 ACE TRNP1 ELAC2 MRPL46 MS4A1 FUOM TRIAP1 CILK1 CYGB CYBC1 NPHP4 TIMM9 LONP1 NMRAL1 STON2 NME4 CLEC7A SLC4A11 PPARG MADD SLC4A4 COASY MTMR10 TRAPPC12 ZMYND19 PINX1 ASB6 MTX1 MAP4K1 HASPIN CEP76 PNPO ITGB7 KCTD2 ESPN MRC1 CCT5 TMEM119 CD247 S100A7 PRRG1 SRXN1 RNF25 SECTM1 AKR1C4 RUNX3 WLS CST7 ZNF83 NIPSNAP1 MAP3K6 OSBPL6 COL9A3 EIF3K EGFL6 KLK9 IGSF1 GGH PEG3 NAT10 S100A12 GDPD3 GSTM4 ATOX1 LEPR JAML CD48 CHRNA3 GNE RASSF2 FAM167A SHISAL1 ARHGAP45 TYK2 PTPRD CD24 SLC11A2 DNAJC8 HTR3A FLG AKR1C3 CYTL1 BNIPL SULF1 CCDC22 LY6G6C CA4 SLC35B1 TTI2 CSRP2 SORCS2 MRPS33 HARS1 SARNP NOP2 RUNX1T1 C1QTNF12 MTFP1 YTHDF1 CD1A GDA MCEE FNDC10 TRMT6 NPRL3 BARX2 SKIC2 CORO1A USF1 CCL18 IMPA2 BMP7 CHMP7 MLLT10 MYO1G SLC25A44 ATG2A GPR15LG GSTA3 LAT SLC16A2 ITGAL VPS37D SLC47A2 ALOX12B NICOL1 CYSLTR1 CPSF3 JAK2 RASAL1 TRAM1 DGAT2 DUS1L GSTM3 BYSL CYP1B1 BLNK CHCHD6 TMEM14C TOP6BL CEACAM5 NCF4 SDR16C5 TMEM72 CCDC86 GPRC5A CDC42EP2 CRISPLD1 SURF2 JAK3 IPO7 FAR1 LGR6 CHST3 CHIC1 PRSS12 RPTN GPR153 HYAL1 ANKRD33B RABEPK TIFAB TMEM14A CCL22 ANXA2 UMODL1 SOCS3 OXR1 STK39 YWHAZ YDJC RASSF6 TUBD1 ZNF18 CAPN5 C9orf78 PRLHR MGME1 ALDH3A1 APEX1 SIGMAR1 SH2D4B PEMT TJP1 TMEM168 CCDC137 SLC7A5 TUFM TOE1 ZNF394 PRAF2 CHCHD4 PUM2 CFAP45 EIF4E HBP1 SH3RF3 CD163 CFP MRPL14 GPX2 THAP7 CD207 TSPAN5 DAPL1 C18orf21 CYP1A1 GALR2 TMOD3 FCGBP CD2BP2 NKD2 DNTTIP2 B4GALNT2 TRABD AHCYL1 NTRK3 NRXN2 CLIC3 NEFH AHRR TOX3 TSC22D2 ADGRL1 POP7 PTPRZ1 CARD9 MAD2L2 TRIM62 SOX9 AIDA ACBD6 LNPEP CCDC51 PER3 TM4SF1 SLURP1 COL18A1 CBFA2T2 IPO4 CYYR1 LRRC47 TMEM217 ANXA3 GPR82 IFI27L2 AKR1C2 MEA1 PTGDR2 NKIRAS2 MAPT TLCD2 STAC CHSY3 LGALS9 POLR2H CISD3 DDX23 EMC3 LRRN3 C8orf58 CA5B ABCB1 MIER3 PPIL1 DDAH2 SDHAF1 NCK1 C10orf90 NCOA2 PLD1 ABCB6 DDX27 KIAA1958 VAT1 CYFIP2 NIT2 CYB561A3 EDC3 PTPRCAP CORO2A SIRAL1 UROS FCER1A SLC40A1 C1GALT1 PRR7 MSRB1 GPR68 TBC1D2 DENND11 SRM GCAT SMARCE1 PFDN1 PIR PGBD1 MGP FSCN1 AKT3 BARD1 EPHB6 GRAMD2B RUVBL2 DNTTIP1 NOB1 MET CRLF1 PNPLA3 MDFIC DESI1 MDC1 SLC13A4 EIF2S1 LRRC8D VSNL1 ALOX5AP FAM222A PAPOLG SAMHD1 CCR7 ALKBH6 PDK1 NEFM ZNF703 MAX LRP8 PCSK5 ZMIZ2 CCNQ IMPDH2 IGF1R ERO1A KRT10 FZD6 MRPS21 ABLIM1 MFSD12 LMO1 CCL5 OGT APLP1 TNFRSF11A PTS CTSV OSBPL3 KEAP1 SHISAL2A NQO1 BAMBI RPP25 TRIM41 ABHD17B NPM3 PSMD13 SARS2 IGF2BP3 CCR2 NSA2 PTGES KAT6B CCNH ELK3 WFDC1 TXNRD1 LYVE1 MARK1 PNPLA5 TEX264 EIF3J PNLIPRP3 BBS12 BCL3
Column: pone.0143377.s001.xls-Sheet1-Symbol
Caption: active smokers and never smokers, of which 288 were up-regulated and 106 were down-regulated (**S1 Table**)  All identified differentially expressed genes (DEGs) between active smokers and never smokers.(XLS)  Click here for additional data file

Genes (101): TRIAP1 RABEPK SRM ABCB6 TMEM14C BARD1 CORO2A PNPLA3 PER3 TRIM41 SLC11A2 IPO4 RASSF2 THAP7 TBC1D2 NIPSNAP1 YTHDF1 CYGB CCDC86 NPRL3 CCDC51 MAPT NMRAL1 SLC25A44 NEFH EIF2S1 SARS2 EIF4E DDX27 LONP1 MTX1 ANKRD33B NCK1 NME4 CTSV GCAT MFSD12 APEX1 PNPO MEA1 MAX ACBD6 CHIC1 GADD45B YDJC NOP2 MET IMPA2 KIAA1958 TYK2 EIF3J DNAJC8 ATOX1 USF1 TRAM1 RUNX3 HBP1 TXNRD1 IPO7 ABHD17B NPM3 SIGMAR1 TIMM9 TUBD1 DAPL1 CD2BP2 CBFA2T2 POLR2H EIF3K SLC7A5 RUVBL2 TSC22D2 C1GALT1 KAT6B MAP4K1 NSA2 AKR1C3 AIDA COASY NEFM MGME1 CPSF3 LRRC8D NKIRAS2 EMC3 PEMT ARHGAP45 NPHP4 TMEM168 TJP1 IGF2BP3 TTI2 GPR15LG TOX3 DNTTIP2 TRMT6 ELAC2 SIRAL1 WLS PNPLA5 DGAT2
Column: pone.0143377.s004.xls-node_list-Node
Caption: Fig 4. The network consisted of 2 TFs, 101 target DEGs and 131 edges (**S4 Table**)  All the nodes and edges in the transcriptional regulatory network.(XLS)  Click here for additional data file

Genes (100): TXNRD1 PER3 BARD1 TIMM9 TOX3 TMEM14C ATOX1 RASSF2 PNPLA3 SARS2 TSC22D2 MET TMEM168 MAP4K1 CD2BP2 GPR15LG DDX27 IPO4 DNTTIP2 PNPLA5 RABEPK ABHD17B GCAT EMC3 NPM3 EIF4E NME4 CPSF3 C1GALT1 SLC11A2 WLS NEFM NPRL3 ARHGAP45 SIRAL1 DGAT2 AKR1C3 GADD45B POLR2H CHIC1 CBFA2T2 MEA1 MAX THAP7 CCDC51 NMRAL1 SLC7A5 KIAA1958 ABCB6 NEFH MAPT MFSD12 ACBD6 NSA2 MTX1 CTSV LONP1 MGME1 RUNX3 NKIRAS2 YTHDF1 IGF2BP3 TYK2 YDJC TRAM1 SLC25A44 PNPO CCDC86 ANKRD33B PEMT NOP2 HBP1 TBC1D2 RUVBL2 NPHP4 EIF3K TJP1 NCK1 TTI2 IMPA2 LRRC8D COASY IPO7 DNAJC8 SRM CORO2A TRMT6 ELAC2 EIF2S1 EIF3J SIGMAR1 NIPSNAP1 TUBD1 TRIM41 AIDA TRIAP1 KAT6B DAPL1 CYGB APEX1
Column: pone.0143377.s004.xls-edge_list-Node2
Caption: Fig 4. The network consisted of 2 TFs, 101 target DEGs and 131 edges (**S4 Table**)  All the nodes and edges in the transcriptional regulatory network.(XLS)  Click here for additional data file

Paper: PMC4667894
